Gene lists read by software from the paper's tables and supplementary files (Rummagene). Names were converted to human gene symbols, whatever the organism studied; row order is not kept.

Genes (2233): MANSC1, CCL8, CXCL16, COL15A1, RPS24, BAG5, NOLC1, RPL7A, CCDC85B, COX7C, AHCYL1, ZNF146, XPO1, NPL, TJP2, VPS28, MGAT4B, VAV3, GLIPR2, STK11, DOCK6, ZMYND19, FCGR2A, THBD, HSDL2, CD86, WIPF1, PVR, CYP2S1, AARSD1, LUC7L, CCDC117, ESRRA, WDR13, PAICS, FUT3, PLEKHH1, RBL1, RNASEK, MSRB2, PCYT2, ZC3H7B, RRP7A, LIMK2, FAAH, MAF1, TMEM161A, PLA2G7, D2HGDH, UBC, PPP1R1B, GOLIM4, UTP3, IGFBP2, SMAP2, LARS2, TSEN54, LSM8, RBM39, YWHAZ, ZDHHC3, NOP53, GATD1, RAB31, RETREG3, PSMB3, BCL2A1, RBM10, EEF1G, ARPC5, SEMA3B, STK39, C3AR1, PWWP3A, DGAT2, ZNF761, ENG, COL1A2, EFHD2, ATAD2, LAMC2, GBP2, STAG2, MS4A6A, ARSD, CCNA2, APOC1, NOC2L, PIK3AP1, LARGE2, PEX5, TIMM44, ZDHHC9, GATA6, PLS1, PAM16, TRIM2, CMTM4, FUNDC1, PSAT1, EPHB2, SPOCK1, NOXA1, LARP7, MYB, SORL1, BAG1, CD59, RPL29, SNRNP200, STOML2, CYP27A1, GM2A, SLC44A3, LAIR1, RECQL4, DUS3L, RPL35, CRKL, PLAGL2, RANBP1, ENTPD2, IL10RA, PABIR2, DYNLL2, TCIRG1, RPL3, CD68, PROSER1, CTSS, NECAP2, AKAP17A, MX2, METRNL, HELLS, QKI, TOMM6, OLR1, SYNE2, CDX1, TOMM20, UBE2T, BCL11A, CTSB, TMA7, EPPK1, EIF3H, MUC12, DCUN1D4, TMED4, SNW1, LGALS9, MAOA, CHI3L1, RCN1, SLC6A6, EPB41L4B, FSTL1, WARS1, HSPA1A, PKP2, DGAT1, ODC1, C19orf33, DDR1, FZD6, PLA2G2D, FAM78A, MRPL11, OAS3, EMC7, ATP6V0D1, SUN2, POSTN, RTKN, SELENOH, RBM15B, PPIH, IFIT3, RPS3, HNRNPU, C1QA, NDUFB2, BST2, SNX3, TPD52L2, ALOX5AP, GNB4, DHODH, FGD1, MX1, U2SURP, SNTB1, FBL, SEMA5A, SUSD6, ZNF703, RAB6A, IFI44L, SYPL1, ISLR, TRAM1, MCM5, MRPL4, CDK4, POLE, TUG1, TP53BP1, P4HTM, CYBB, NCF4, CLDN4, ABCA1, FAM13A, ATOH8, CD4, CCHCR1, COL10A1, TNPO2, TRMT112, FTH1, SPTBN4, PATZ1, DGCR2, CAP1, NFE2L3, NUPR1, ATP5MC1, TRIM28, SMTN, GPAT4, DCXR, CYP27B1, FXYD6, KCNQ1, CREG1, DPP7, EXOSC6, SDS, CDC42, DUSP1, TSPOAP1, TMED7, EPB41L2, CENPM, CAMK1D, TPM4, MZT2B, BNIP3, USP7, CPM, HUWE1, TNFSF13, C1S, UQCC3, ITGAL, ACTN1, SMAGP, COX20, LTB, SCPEP1, UNC119B, CEACAM6, SULF1, ZNF783, CSE1L, BUD23, HEG1, BCS1L, PREP, PYGB, RAP1GDS1, HMOX1, ASXL1, ME3, WNK2, SIGLEC10, RPS28, PRRX1, STAP2, SLC2A5, PRELID2, KLK10, RBMX, RAB11FIP4, CXCL10, HOXA10, BCAT2, SLC1A3, SLC43A1, CTSD, ISCA1, COX19, TTLL12, HSPE1, MEPCE, LSM14A, HLA-C, UNC13B, PPP4R2, MT-ND5, MUC20, SIGMAR1, LETMD1, PSMG1, SF1, RFLNA, CDC6, SPTAN1, IGSF6, HEMK1, ATP6V1B2, ABCC1, SRPK1, RPL21, PIEZO1, NPM1, ANXA1, RPSA, EBP, HCST, GGA3, BAIAP2L2, TUBB6, MT-ND2, PERP, KEAP1, TSTD1, LCP2, RANGAP1, STAT2, H2AX, RPS14, GPX3, UCKL1, TNFRSF6B, IFI30, CCDC80, RBM6, S100A4, SMPD4, TMUB1, ACSS1, HNRNPD, VAPB, C2, SAFB, CMPK2, CDK10, CNBP, NFKBIA, UPP1, C9orf152, RSAD1, TNS4, SIVA1, RCN2, FAM3D, THEM6, FLNB, DYNC2I2, PSAP, TSEN34, PLEKHG6, HTRA3, PECAM1, CD74, HMGB2, MANBAL, NUDT4, TSR2, TFF3, DMAC1, TUBB4B, RNASE4, ALS2CL, SCML1, A2M, GPAA1, ITGA5, GSS, MATN2, OAF, TM4SF19, RPL19, REXO2, PA2G4, PMEPA1, HLA-DPA1, ZYX, SLC5A1, CDCA5, GALNT7, IGBP1, ZFTRAF1, AREG, NCK2, KANK1, GRN, RAB25, MRAS, LIMD2, CASC3, GRHL2, HNRNPM, IPO5, INTS11, ATP10B, PIN4, SRSF6, UBQLN4, HSPD1, TRAPPC1, TROAP, CARD16, FLNA, SELENOP, PPM1H, MMP12, EIF1, TMA16, EMILIN1, E2F1, IRF2BP2, RABL6, RNF213, EREG, BASP1, EPCAM, GALNT6, KCTD12, NCOR2, SMARCC1, SPAG1, PDLIM3, AKAP1, NELFA, COL3A1, NOL9, HNRNPH1, NAXE, NOP16, TM9SF3, IFNGR1, RFC2, UQCC1, EPS8L2, GORASP2, EML2, LGALS4, ANPEP, SASH3, PLEKHJ1, AP1S1, CLDN3, OGT, PLEK, MAGEF1, LPL, TOMM7, LONP1, SLC12A2, SLC16A3, FBLN2, S100A14, ZNF385A, PIP4K2A, SRSF8, HLA-DOA, TMEM165, TTYH3, NUP85, IGFBP7, SLC9A8, SGSM3, VAMP5, ARFGEF2, PRR15, TONSL, TMEM139, MYO19, HMGCS1, SELENON, TAPBP, GPA33, FOXA2, SAE1, PRPF19, NDRG2, CLIC4, CCN1, FRYL, EEPD1, POLR2D, ASB13, SOD1, UNG, LAMTOR5, GOLM1, NKD1, SPARC, PEBP1, ASPH, ASL, NECTIN1, DDX3X, ENSA, SHROOM3, WDR1, TRABD2A, STARD10, CIAO2A, COL6A2, TMEM54, BLVRA, BLMH, RTL8C, ZWINT, GNPAT, FGL2, TCEA3, IFRD2, MRPL58, MELTF, PTP4A3, PRMT1, NNMT, FAM120A, IMP3, UHRF2, TSLIG3C, SRRT, ICAM1, PPP1R35, LGI4, CD300LF, C1orf35, KLHL9, SLC25A1, ABI3, MXRA5, SLC7A1, GLRX, NACA, CLEC2B, TARBP1, PLAU, TEX264, MEST, XK, CCR1, CCL4, YTHDF1, MMP15, SH3YL1, SLC37A3, AGBL5, FXYD3, PSMG3, CYBA, CAVIN1, ATP6V0E1, PAPSS2, DOCK8, SNRPA, RPL18, TIA1, DYRK2, HNF1B, ZKSCAN1, AHCY, PARM1, TRIM22, SNRPF, CYGB, TRAPPC2, GUSB, CLDN7, TIMP2, SLC2A4RG, MRPS28, PLPP2, UXT, PMP22, ERBB2, SPINK4, TPP1, SLC2A3, WNT11, PPP1R37, THNSL2, MRPL12, PIGZ, CORO1A, ADIRF, DPYSL3, EIF4A2, PLCB3, BEX3, MYH9, EEF1B2, SCRIB, ST6GAL1, AGR2, SPARCL1, MST1R, PRKAB1, DDX18, MICOS10, RUNDC1, ATP1A1, RASSF7, ATF4, ZSCAN18, DDX56, ZMYM3, NRP1, MRPS18B, SPOCK2, SLC39A5, HOXA9, ZXDC, CRIP1, NOTCH3, SERPINE1, NIPSNAP1, APOL1, RPL9, MCL1, EIF6, TRAF5, PAFAH1B3, RFTN1, AARS1, NT5DC2, EIF1AX, GBP4, MGP, PRPF31, SLC1A7, FOXK2, TRIR, ZNF263, CES3, RRP1, RPL32, RUVBL2, SERINC5, MIF, BTG1, FERMT3, TMBIM6, OLFM4, CSNK1E, BRI3, PLXNB1, ARHGDIB, RNPS1, RAP1B, YIPF6, SLC19A1, HSF1, MLLT1, CXADR, FLT1, U2AF2, UBE2C, MARCO, RBM4, MET, KIF18B, LRRC25, SH3BGRL3, CAPNS1, UBD, COA3, ADAMTS2, LHFPL2, MECOM, CD37, GGH, RGS1, SCRN2, VAT1, SNRPG, SNX10, HNF4A, PPT1, PIK3C2B, SYT7, HAVCR2, MRGBP, PLXNC1, SLC39A10, NR2F6, CALHM6, UHRF1, RAB15, RPS26, ABCE1, JPT2, KLHDC2, GLUL, LGR5, CD163, C6orf136, ZNF444, ALDH1B1, MT-CO3, CYB5R3, CEMIP2, CCND2, C1QB, RPL35A, FAT1, NUCB1, S1PR3, ECT2, PTBP1, NSMCE4A, UBR5, PKP3, SRSF10, IL32, LRBA, RPL8, MAN2C1, MCM3, SLC1A5, SLC25A6, MCM2, TMEM45B, IER2, RPIA, SERPING1, CLCC1, ST14, HEXA, COXFA4L3, WFDC2, GABRE, ISG20, POLD2, ARFGEF1, JCHAIN, H1-0, FUBP3, ZNF664, PLEKHG3, IFI27, GSN, PPAN, TLE2, CD48, WEE1, RPL7, STAMBPL1, GLUD1, CAPN10, TNFRSF11A, HOXA7, SPP1, VIPR1, SREBF2, ADAP1, PFDN6, PGM1, AOPEP, KRT18, MYO15B, CYBRD1, LMO4, IRF1, MARS2, JUNB, CCDC88A, TRMT1, PDXDC1, MICAL3, SLC26A2, SH3D19, SPINT1, VCAM1, JAK3, RPS5, ITPR3, TIMM13, IFI44, H2AJ, TBXAS1, TBL1XR1, RPS17, PPAT, MAF, EPSTI1, PRKACB, CUL4A, SAPCD2, PRAP1, FBXO46, ADAM8, SLCO1B3, IKZF1, RPL22L1, RPS11, LITAF, CSF1, FCGBP, RPS19, PMPCA, C1QC, TTF2, CALD1, MRPS27, TBCA, FBP1, POLD1, MLXIPL, MTG2, NEUROG2, TOMM22, TMEM258, ARGLU1, FBN1, ZDHHC23, SMG9, GGT5, TMEM184A, AAMP, SPHK1, IFITM3, LSM7, GMDS, CD84, ATP5ME, PAWR, MAL2, CLEC7A, PPP1R18, OCIAD1, HNRNPA1, VPS13A, SNORC, CCN2, RPL10, POGZ, SEPTIN11, MTMR11, CKLF, PATJ, RPL13, CENPX, NTMT1, EXOSC7, SGK2, FKBP4, CASP2, SYNE4, CALML4, DDX27, LSM14B, MS4A4A, RHOT2, TAP2, MYL12A, CDH1, RBM3, NPC2, TAGLN, TAF15, BHLHE41, HACL2, ATP6V0C, IARS1, TIMP1, ARL6IP5, PALLD, NOXO1, TIMP3, FUT4, TRIM69, AK3, FOXK1, SAT1, KIAA1217, FPR3, RIOX2, HNRNPL, RPL15, RPS15A, PHF5A, ABHD11, LSM5, KLK11, SFRP4, PSMA6, ARFIP2, INAVA, TRIB1, NOX1, EEF2, MRC1, MRPS26, COL4A1, ANXA4, ADAMDEC1, PRPS2, EPB41L1, TGIF2, CHTOP, CCL3, CHD7, RPL36, MT-ND3, OAS2, APLP2, PRR15L, SS18L1, ZNF580, PHLDA3, NPDC1, FKBP1A, SIAE, PDK3, CYP51A1, VWA2, COTL1, ARPC2, LARP1B, RSRC2, FBXO41, ETV4, TOP1MT, ZDHHC8, PPP6R3, SHROOM1, SQLE, ENPP3, UGT8, PCID2, ZCCHC7, C8orf33, PLCG1, CBLC, RTL10, PTK2, HLA-B, ARHGAP8, NCBP2, SPON2, ERP29, CXCR4, EPAS1, MISP3, SACK1H, RUSC1, CCL21, OSTM1, COX7A2, TREM2, CCL22, C11orf96, DAZAP1, PLAUR, MYC, RALY, TOP2A, SUCLG2, ACSL5, CHERP, NUDT14, PHYH, CFL1, MRPL27, RBCK1, IDO1, FCER1G, EMILIN2, HSD11B2, PFN1, RGL2, PPFIA3, PLXDC2, TFRC, CARHSP1, TCF20, AFMID, LEFTY1, CST1, MRPS21, PAXBP1, NOL4L, LRIG1, RAPGEFL1, COL6A1, CRIP2, JAML, HNRNPK, TMPO, PPARG, RPS16, SUMF1, TMSB10, ITGB4, ANO9, SRSF2, CD52, STK26, EPS8L3, SPIRE2, TNFAIP3, FAP, NOL6, IL4I1, SDC1, YDJC, ANKH, KLHL6, ARHGEF5, CCL2, LACTB, MYH14, SUPT5H, RUFY3, FAM168B, VMP1, ABLIM1, LRP6, IL20RA, FASTK, TPM3, TSFM, ZNF395, NISCH, PPP2R3B, ARHGEF7, RPS7, ACSL4, KAT14, MT-ND1, TUBB, KCNN4, ADCY6, STRN4, NT5C3B, TMEM259, IARS2, TREM1, SMC4, COQ8A, SATB2, HNRNPH2, DNAJC19, KIF5B, FASTKD4, MUC3A, GNL3, CPSF6, TIMELESS, GPC4, ESRP1, SNRPD2, CAD, DPEP1, GRAMD1A, APOL2, YJU2B, COMTD1, PARP9, MRPL24, SLC9A2, NRBP2, PAXX, SDCBP, PTPRC, CRLS1, CPNE3, BLCAP, ENOPH1, SLAMF7, EHD2, HSD17B7, PRDX2, ENGASE, PSMD3, LUM, PRMT5, RWDD4, LILRB4, MAFG, NTRK2, PPP1R10, PRPF6, CENPF, SCARB1, TMEM115, CDX2, SMC1A, LIMS1, LCP1, PHGDH, MT-CO2, MDFIC, ARRB2, IL2RG, SNX25, B4GALNT3, SERPINA1, APOD, MYL6, AGO2, MSMO1, NIBAN1, HMGN2, MYO5C, RAB5A, MLXIP, CCDC12, METTL26, ACTR1B, ITGB2, AP1S2, MCM7, NINJ1, ABO, MRPL38, BBC3, PRKDC, COMP, EPHB4, TFCP2L1, RPS3A, NDUFA6, STT3B, HSPG2, CYB561, TSPAN4, KANTR, MYO1B, ZNF358, HRAS, SOX12, ELF3, VASH1, HLA-DQA1, CHEK2, TRIP6, CCDC183, ACO2, UBE2M, SIPA1L3, DDX6, C1orf162, MRPS12, HLA-A, ARSL, PCGF3, PSME2, CHKA, PNRC1, CEP250, ABHD17C, ZNF598, TAP1, MZB1, SH3RF2, LIMK1, NKTR, LPIN3, WDR74, USP22, MDH2, UCP2, ID1, CARS2, GPR160, ACP5, ELMO3, ATP6V1F, MTSS1, MAP1LC3A, TMEM265, OTUD5, SUDS3, RNF169, SLC52A2, SLC15A3, GPBP1L1, PARVG, ANXA2, TYROBP, EPHB3, PUS7, SET, HMGB3, SHARPIN, PLEKHG4, ADCK5, ZNF514, DUS1L, APP, INHBA, NOP58, RPL22, SNRNP70, SELENOO, SNRPB, RPS15, FCGR3A, NME4, RHOQ, ACACA, TMPRSS4, RHOA, RPS13, PLD3, TPD52, KCNMA1, F2R, RGCC, RNF43, ADGRG2, TRIB3, MANF, MAFB, DNM1L, ZNF121, HOOK2, ENTPD6, HILPDA, LMNB2, IRF7, HK3, LAMA4, SHISA6, TUBA1A, GPSM2, MT2A, APMAP, EFEMP1, CTHRC1, POMP, RDH10, RRS1, SEM1, C22orf39, PHGR1, DVL1, PTTG1IP, TFEC, ANAPC7, PCMTD2, PPP2R5D, HEXB, KAZALD1, NAA20, CD82, UQCRH, STK35, MAP3K12, PDLIM7, LGMN, CDCA3, NCBP2AS2, PABPC1L, ARPC5L, DHCR24, PGRMC2, SLC35A3, LSM4, UNC13D, MT-ATP8, IMPDH2, CHMP4C, EBAG9, TGFB1, SELENBP1, ACADVL, GPX2, SERPINF1, THBS2, LILRB3, THOC3, IFI6, EIF2S3, DELE1, VIL1, GAR1, ITGAX, THBS1, PLTP, CILP, FARSB, MAN2B1, ABHD14B, IFITM2, IL1RN, PGD, DEGS2, PUS1, WDR90, GNS, ANKRD17, DDX17, EVI2B, RPL24, KCNK5, LY96, TLN1, ZNF768, PARP12, LAMP1, PLAAT4, MICAL1, LRPPRC, EVA1B, TNS1, ACP2, MRPS25, TNRC18, MRPS16, EIF3B, FOXO3, SDHAF1, CSRP1, CAPG, APCDD1, PHB1, AQP9, TMEM176B, ZNRF3, TMEM185B, LZTS3, CAPN5, RPS6, SOD2, MARCKS, MNDA, MRPS17, LGALS3BP, SCAP, DEFA6, XBP1, FERMT1, TMPRSS2, CD14, STRAP, VILL, MYL9, MCRS1, FAM3B, WDR5, RYK, ACTR3, GMFG, TYSND1, ALDH5A1, EVL, CST3, KLF5, LURAP1L, EIF4B, RPL14, KIT, ITGAM, SOAT1, BICDL2, NET1, CCL5, RPL11, CERS6, AIFM3, PMF1, C1orf54, SH3BGRL2, MFSD1, NBEAL2, CLU, CENPV, SURF6, MARCHF1, PFKM, FYB1, PKDCC, PPP1R16A, NFRKB, COL16A1, SIGLEC1, ATP8B1, ZNF217, AXIN2, TOMM5, G0S2, UQCRQ, TRIM25, PRSS8, THOC2, DDT, CCL18, COL1A1, PLXNA2, TMEM68, HLA-DPB1, VCAN, PHF8, CTSZ, EP400, YBX1, PPDPF, CDC16, STX16, ATF5, AOC1, SLC41A3, HLA-DRB1, FDFT1, LGALS1, SDC2, FAM234A, ALDH2, MZT2A, DRAM1, CCDC88B, TAMM41, MKNK2, AMACR, IQANK1, MRPL43, ALDH18A1, TUFT1, LPXN, SLC43A3, MORC2, PCOLCE, GRSF1, SLC37A4, CHDH, DPY19L4, AHR, PTCD3, CMTM3, GPCPD1, DPY19L3, RPS8, NELFCD, ANKRD9, ITM2B, CDK16, ARHGEF19, CD53, TPM2, DOK4, NCKAP1L, RASSF2, PLCB2, OAZ1, NRP2, DAPK2, HNRNPA1L3, TSC22D1, AFDN, POLR2F, SLC16A1, LAPTM4B, PDCD5, HLA-F, ADIPOR2, WDR43, MORF4L2, TGIF1, TRAPPC6A, REEP5, GRB2, GIMAP5, LAGE3, ROCK2, GASK1B, MT-ND4L, BDH1, ETHE1, PSMB8, ERLIN1, FOXA3, GMPS, SSR4, SLC44A1, CNOT11, PILRB, SIGIRR, IGF1R, DBNDD2, AHNAK, PSMB10, FAM20C, SKA2, PIGR, MMP2, ATP6V0B, SCNN1A, SPTBN1, SELPLG, RUBCNL, RAVER2, MRPS9, HDDC2, NCF2, PLP2, RGS19, RBP1, CKS1B, C8orf82, PTPN3, ATP6AP2, NDUFAF8, GBP1, SH3BGRL, NDUFC1, CFAP97, ITGA6, OSCAR, MUC13, VCL, LSR, ZNF202, S100A10, HMGCR, LOXL2, FSCN1, FGFR3, USH1C, CFH, NRARP, NELFB, PLEKHA6, FBRSL1, CYP2W1, ASCL2, ID3, IVD, TAF1D, CD46, IFI35, FASN, NAP1L4, SHMT2, LLGL2, NSUN5, TNFSF10, TFDP2, ARHGAP11A, FITM2, FABP5, ERBB3, CDC42EP5, SGK1, ABL1, PYCR1, GIGYF1, MT1G, USP36, RPRD1B, RABEPK, DCTPP1, TMSB4X, EFNA1, TMEM63A, IGFBP3, PTGDS, JADE1, LYZ, CCNL2, NDRG1, CSKMT, FOXP1, GREM1, CC2D1A, EHBP1L1, CTSA, ZNF496, MBD3, OPTN, DEFA5, CPSF4, ZNF335, GCN1, FCGR1A, AXIN1, RPL13A, ADH1C, DECR1, GAB1, DSE, COPS6, TPX2, CLK1, ANXA5, SUN1, LARP4B, MSN, ACY1, RAP2B, CAPZB, RPL5, PPIB, ZNF827, ARMC10, MPZL2, CXCL9, FMOD, POLR2I, WDR77, EIF3L, EEF1D, CDC25B, ARFIP1, ADD3, LTBP2, NDUFA5, MAN1A1, GPR35, CPT1A, ANXA6, GAL, TAF10, HSPB1, PWWP2A, RNF139, SYNGR2, ACTA2, NOP10, PCBP2, SORD, C5AR1, TST, CCDC14, CMAS, MKRN1, CDKN1A, PARP14, PLAT, PRDX1, JAG1, METAP1, PRELID3B, EIF2B5, BSPRY, DTX2, NPNT, CHST11, COL4A2, CSF2RB, MSL2, SMYD5, CGREF1, CTDSPL, ACTN4, BTF3, ORC2, AIF1, CAVIN3, SLC26A6, THY1, APOE, PLCB4, CA9, CYC1, HCK, MRPL15, MIEF1, HMGCS2, NSD2, IFIH1, RGMB, CDK1, SETD7, FHDC1, MYBL2, CDHR1, GIT1, LRP4, MEN1, SPPL2B, RPL37A, RARG, ETS2, MRPL51, SLC39A4, ESRP2, ST6GALNAC1, CHPT1, HLA-DRA, CDH17, PTPRO, PYCR3, PLEKHO2, CEACAM19, AXL, MLEC, LRP5, CLCA1, SELENOF, SRSF3, PLCD3, MAP3K20, GGCX, PDGFRB, CYTH4, CPSF7, POLR2H, TSPAN6, SH3BP4, KCNE3, GABARAP, KRTCAP3, CCL19, FBLN1, RPS27A, GNAI2, TBC1D20, TSPAN13, CES1, APOBEC3G, NAT10, PTPN7, BCAT1, C1R, IFI16, TYMP, HKDC1, TRAF4, TNFRSF1B, ZNF638, TXNIP, TIMM10B, CYP2B6, LAPTM5, GPSM3, ZMYND8, INPPL1, TTC38, VIM, SELENOW, ANKLE2, PCK2, ATOX1, ACSS2, TNFSF13B, DMKN, SLC11A1, DDX54, ISG15, ZNF704, MMP9, SPN, TMEM9, WDR6, ADA2, EMP3, TMEM106C, FUNDC2, PPID, MVP, SLC11A2, REXO4, FAABTP, MGAT1, ENTR1, CBR4, HDHD5, MCM4, TNFRSF10B, SLCO4A1, CDH11, PALD1, NUSAP1, STK38, DPYSL2, ARHGAP5, COX17, NME1, LAP3, UCK2, TFIP11, AKR1B1, GFPT1, ZNF33A, HSPA9, CHCHD7, YTHDF3, MAP1LC3B, SLC7A5, FABP1, ZNF700, STOM, RPL34, ZNF337, MISP, ANKRD27, TSPAN8, AZGP1, MVD, AGAP1, DNTTIP1, MYORG, PDHA1, SAMHD1, MLLT6, ATP5MJ, RPL6, SNRNP35, NUP210, TMC4, XPOT, LST1, CDCA7, AUTS2, TPRA1, C3, GBP5, VSIG4, LRATD2, PPP5C, STAT1, SUCLG1, SMG1, OGA, CAMK2D, CTSK, GSTO2, ELAPOR1, PRRG3, TNC, CASP6, SOCS3, MAT2A, RPS12, SNU13, NUBP2, CLEC5A, HADH, OCLN, GCNT1, ASPSCR1, CSF1R, MUC1, RPL36A, KAT2A, CD24, VIRMA, MCF2L, IHH, MFSD12, FAM177A1, NIPSNAP2, CTSC, CLRN3, IMP4, UBTF, HPS4, RCC1L, RASSF4, RPS10, FTL, MRPS35, TGM2, CEMIP, RAVER1, RHPN1, MT-ATP6, CLUH, DCUN1D2, KIFC2, RAC2, XRCC6, MS4A7, REPIN1, BTBD2, INTS8, RPL17, STYXL1, POFUT1, S100P, MXRA8, RARRES2, ATP1B1, CD320, SRSF9, CD81, ITGB7, SAMD9L, TLE1, KIF12, MID1IP1, CTSH, RAB11FIP1, SRGN, H2AZ1, PPP1R14B, IGFBP5, SLC38A5, SQOR, CD2, TRPV2, GLIPR1, NUCLEOLIN, THEMIS2, S100A9, COL5A1, TATDN2, NR1H3, BOP1, GID8, NAGK, AURKA, XAF1, ACTR2, MMP14, FGR, ERF, P4HB, PRR7, HLA-E, IP6K2, ZNF133, CXCL8, MRPL16, FCGR2B, B4GALT2, KDM5C, SPIN4, RALGAPA2, HNRNPH3, RNF19B, PM20D2, SFRP2, PLSCR1, SCD, SLA, SMOC2, SMS, TPRN, CSTB, ELOVL1, NME2, PCSK9, LRRC75A, SEMA4G, RPL12, DHX34, CPSF1, CSNK1G2, PPA2, CEBPG, THOP1, RBBP7, AKAP8, PSMB9, KIAA0930, WASHC1, MCCC2, ABHD2, RBM12, MKI67, GPRC5A, DDX39A, ELF2, CDKN1B, MYO1F, HGH1, NXF1, USP53, GTF3C4, MFGE8, STK24, COA5, MT-CO1, COL18A1, VEGFA, MPST, B2M, PML, MPEG1, B3GNT3, ANKZF1, CENPU, SYBU, OPLAH, CTSL, ABCA2, ASAH1, FGFR4, PTMA, TOR1AIP2, CISD3, RNF130, MMP11, FN1, IFIT1, CA12, GRB7, MT-CYB, ILF3, DNM2, CRB3, IL18, CLCN3, SF3B3, P3H4, PARP1, TEN1, PEA15, SNRPD3, TIMM10, PARP6, TNS3, CDS1, ELOVL6, TRPM4, COA4, TRMT61A, CTDSP1, RARRES1, FDPS, TMC6, PRKRIP1, LFNG, PLEKHO1, ALOX5, AMT, FHL2, GPX4, PLVAP, NOTCH1, ERN2, PLXND1, PSMD8, ENTPD5, SMARCD2, TNFAIP2, ZNF326, TBX3, KDM3B, CCNL1, MYD88, POLR1G, HNRNPA2B1, MXI1, AP1AR, LRATD1, MRPS18C, CLPP, BIK, NHP2, NIPAL2, MOB1A, ABCF3, RAB17, CHCHD10, TMEM141, RSAD2, MROH1, COL5A2, NT5C, IKBKB, LBH, LY6G6D, BHLHE40, CEACAM1, PCNP, HLA-DMB, KCNAB2, CD83, SPCS1, HAPLN3, SPI1, PTAFR, CYP1B1, CPVL, FBXL6, H2AC6, PRKCSH, FOXM1, WNK4, SFXN4, HEATR1, DKC1, DLG3, TRAP1, SAMD1, SLAMF8, PITX2, SMG7, NCF1, LIPA, OAS1, RAE1, SYMPK, ANTXR1, TUBA4A, TACC2, RPS19BP1, LGALS2, NDUFA10, SLC7A7, ABHD12, LBR, RPLP0, APBB1IP, MYEF2, SSBP4, GSTO1, SSRP1, FAM171A1, ATP5MF, TCF4, CKS2, SNX5, GYPC, ROMO1, GPNMB, EIF4G1, AAMDC, PKM, OCRL, BCR, UBE2V2, MAP7D1, HTRA1, IDI1, CAPN12, CD36, TLN2, PCNA, NASP, GJB1, SLC25A4, ABR, ENC1, SIRPA, SPINK1, EXPH5, TMEM97, BGN, MGST1, PHKA2, HIP1R, CXCL11, AIMP1, LTBR, SDR39U1, ALDH1A1, SLC29A2, MSR1, CD63, SPINT2, TAF1, S100A8, ARPC1B, PDPN, CPNE7, SLC38A1, MMP7, SNRPD1, MRC2, HEPH, CFTR, CIITA, ERGIC1, DDAH1, PRSS23, SEC16A, EI24, HDHD3, SLC25A10, HLA-DMA, DCN, ZEB2, YTHDC1, UBE2L6, CNDP2, RHOG, POF1B, VAV2, PDCD4, PPP1R13B, BUB3, HLA-DQB1, ZNF226, MZF1, ANKS6, DDX51, ADGRG1, APOC2, GPR15LG, RAD21, VSIG10, SLC25A38, EVPL, EMP2, NOP56, BACC1, ACTB, PLBD2, LSP1, HES6, HUNK, SPATA20, CCL7, COASY, CXCL13, SLC33A1, GIMAP4, QTRT1, COL6A3, FOXQ1, PRDX5, SELENOM, BIRC3, MT-ND4, RPS4X, AEBP1, NIFK, ARHGAP30, FMNL1, S100A11, ARPC4, RNF126, CKB, SULF2, TSEN2, HCLS1, SGTA, RPL4
Column: 12859_2022_4741_MOESM2_ESM.xlsx-coad_C7_vs_C8-rownames_i

Paper: PMC9153107 (part 3 of 3)
